Paper: PMC4997954
Source: Rummagene, which extracts columns of genes from supplementary tables. Genes are given as human symbols even where the study used another organism, and not in the table's order.

Column: MRMC-15-1052.nxml--Unnamed_1
Caption: involved in controlling cell cycle progression and apoptosis [23]. It has been demonstrated that miR-**1**  MiRNA-mRNA interactions in the DDR pathway functionally validated by luciferase assayATMBRCA1BRCA2DNA-PKcsFANCFGADD45GPPM1DRAD51XRCC2P53MDM2CCND1CCND3CDC7CDK2CDK4CDKN1A (p21)c-MYCBAXBCL2MCL-1PRKCDPTENPUMASTAT5ATP53INP1XIAP
Genes (24): ATM BAX BBC3 BCL2 BRCA1 BRCA2 CCND1 CCND3 CDC7 CDK2 CDK4 FANCF GADD45G MDM2 PPM1D PRKCD PRKDC PTEN RAD51 STAT5A TP53 TP53INP1 XIAP XRCC2
